Paper: PMC7527443
Source: Rummagene, which extracts columns of genes from supplementary tables. Genes are given as human symbols even where the study used another organism, and not in the table's order.

Column: fmed-07-00451.nxml--Gene
Caption: their prognostic role, and 19 genes were finally observed associated with HCC patients' prognosis (**Table 3**)  Univariable cox analysis of CD4-GZMA cell-specific different expressed genes detected in group mode with CIBERSORTxFNDC4RNF186PKIBMIR3609PLEKHA4LINC01370ANKRD24CEACAM19DIO3OSGJA4NLRC3UBASH3AKCNE5PCAT6TAPT1TMEM88CCDC184XCR1CASQ2
Genes (15): ANKRD24 CASQ2 CCDC184 CEACAM19 FNDC4 GJA4 KCNE5 NLRC3 PKIB PLEKHA4 RNF186 TAPT1 TMEM88 UBASH3A XCR1

Column: Table_1.XLSX-Sheet1-Signature_matrix_with_CIBERSORTx_based_on_a_scRNA-seq_study_GSE98638
Caption: signature matrix including 2,527 genes of 11 cell clusters was created (Supplementary Figure 1A, **Supplementary Table 1**)  Signature matrix with CIBERSORTx based on a scRNA-seq study (GSE98638)  Click here for additional data file
Genes (2305): A2M AARS1 AARSD1 ABCA2 ABCA7 ABCB1 ABCB6 ABCB7 ABCD2 ABCF2 ABCG1 ABHD10 ABHD12 ABHD13 ABHD17A ABHD2 ABHD4 ABI2 ABI3 ACAD11 ACAD8 ACAD9 ACADS ACBD5 ACOT2 ACOT7 ACOT8 ACOT9 ACP2 ACP5 ACP6 ACSF3 ACSL3 ACSL4 ACSS1 ACTA2 ACTN1 ACTR3C ADAM12 ADAM19 ADAT1 ADAT2 ADCY3 ADGRG1 ADGRG5 ADHFE1 ADI1 ADPRH ADPRM ADPRS ADRB2 ADTRP AEN AFAP1L2 AFG3L2 AGAP2 AGO2 AGO3 AGPAT2 AGTPBP1 AHI1 AHR AHRR AIFM1 AIMP2 AK1 AKAP11 AKAP5 AKIP1 AKR1C3 ALAS1 ALDH18A1 ALDH3A2 ALG1 ALG2 ALG6 ALG8 ALKBH3 ALKBH7 AMIGO2 AMPD2 ANK3 ANKH ANKLE2 ANKRD13A ANKRD13D ANKRD28 ANKRD37 ANKRD40 ANKRD49 ANO9 ANTKMT ANTXR2 ANXA4 AOAH AP1S1 AP3D1 AP3M2 AP5Z1 APBA2 APBB1 APBB3 APC APEX2 APH1A APOBEC3F APOBEC3H APOL1 APPBP2 APTX AQP3 AREL1 ARFGAP1 ARFGEF2 ARFIP1 ARFIP2 ARHGAP12 ARHGAP17 ARHGAP18 ARHGAP26 ARHGAP27 ARHGAP35 ARHGAP5 ARHGEF12 ARHGEF18 ARHGEF2 ARHGEF7 ARL1 ARL15 ARL3 ARMC6 ARMCX3 ARMCX6 ARMH1 ARMH4 ARRDC2 ASB2 ASB3 ASF1B ASH2L ASL ASXL1 ATAD2 ATE1 ATF1 ATF6B ATF7 ATF7IP2 ATG101 ATG7 ATG9A ATOSA ATP10D ATP13A3 ATP1B1 ATP2C1 ATP6V0A1 ATP6V1A ATP6V1C1 ATP8A1 ATP8B4 ATP9B ATR ATXN1 ATXN7L1 AUH AURKB AXIN1 B3GALT2 B3GNT2 BACH1 BAD BAG4 BAG5 BANP BARD1 BAX BAZ2B BBS1 BBS2 BCAP29 BCAS3 BCKDK BCL2 BCL2A1 BCL2L1 BCL2L11 BCL3 BCL7C BCL9L BCOR BDH2 BEX2 BEX3 BEX4 BHLHE40 BIRC5 BLMH BLOC1S4 BLOC1S5 BLTP3B BLVRA BLZF1 BMI1 BMS1 BNIP3 BOD1L1 BOLA1 BOLA3 BORCS6 BPGM BRAF BRAP BRAT1 BRCC3 BRD10 BRD3OS BRD7 BROX BSCL2 BTBD1 BTBD10 BTG3 BTLA BUD13 BZW2 C11orf21 C15orf61 C18orf21 C19orf12 C1GALT1C1 C1orf122 C1orf162 C1orf21 C1orf52 C22orf39 C2CD5 C3AR1 C3orf38 C5orf22 C5orf24 C8orf76 CA5B CA6 CAAP1 CADM1 CALU CAMK1 CAPG CAPN12 CAPN7 CAPNS1 CAPS CASP6 CASP7 CASP8AP2 CBR1 CBR4 CBX1 CCDC127 CCDC137 CCDC14 CCDC141 CCDC142 CCDC159 CCDC22 CCDC25 CCDC28B CCDC43 CCDC50 CCDC73 CCDC93 CCL20 CCL3 CCL3L1 CCL3L3 CCL4 CCL4L1 CCL5 CCNA2 CCNB2 CCNG2 CCR1 CCR10 CCR2 CCR4 CCR5 CCR6 CCR7 CCR8 CCRL2 CD101 CD151 CD160 CD177 CD200 CD200R1 CD226 CD244 CD248 CD300A CD38 CD4 CD40LG CD55 CD59 CD69 CD70 CD79A CD80 CD81 CD83 CD8A CD8B CDC20 CDC37L1 CDCA4 CDCA7 CDIP1 CDK1 CDK12 CDK13 CDK16 CDK2 CDK6 CDK7 CDK9 CDKN1A CDKN2A CDKN2AIP CDKN2D CDKN3 CDR2 CEACAM1 CEBPD CENPF CENPK CENPM CENPN CENPO CENPU CEP120 CEP135 CEP250 CEP43 CEP68 CEP78 CEP95 CERT1 CES2 CES4A CFAP36 CFAP73 CFAP97 CGAS CGRRF1 CHCHD10 CHD1L CHERP CHI3L2 CHID1 CHMP6 CHN1 CHPF2 CHST11 CHST12 CHUK CIAPIN1 CIDEB CIMAP1B CINP CISD1 CISD2 CISD3 CITED2 CKAP2 CKAP5 CKS1B CKS2 CLASP1 CLCC1 CLEC16A CLEC7A CLIC3 CLIP4 CLN5 CLNK CLSTN3 CMC4 CMTR2 CNEP1R1 CNOT11 CNPY4 COA8 COG8 COL9A2 COLGALT1 COLQ COMMD9 COMTD1 COP1 COPS2 COPS7B COQ5 COQ8A COQ9 CORO1B CORO1C CORO2A COX10 COX15 COX19 CPNE7 CPSF1 CPSF3 CPT1A CRACR2A CRADD CREB3L2 CREBBP CREBL2 CREBRF CRELD1 CRELD2 CREM CRIP2 CRNKL1 CRTAM CRTAP CRTC3 CRY1 CRYL1 CSAD CSF1 CSGALNACT1 CSNK1E CSNK1G1 CSNK1G3 CSNK2A2 CSNK2A3 CSRNP1 CSTF2 CTDSP2 CTDSPL2 CTLA4 CTNNA1 CTSH CTSL CTSO CTSW CTTNBP2NL CUL4B CUL9 CX3CR1 CXCL13 CXCR6 CYB561 CYB561A3 CYB5A CYRIA CYSLTR1 CYTH2 D2HGDH DAGLB DAPK2 DAPP1 DAZAP1 DBF4 DCAF12 DCAF16 DCAF6 DCP1B DCPH1 DCTN5 DCUN1D1 DDA1 DDI2 DDX28 DDX42 DDX49 DDX52 DDX54 DDX59 DDX60L DENND1B DENND4A DENND4C DERA DESI1 DFFA DGAT1 DGCR2 DGKD DGKH DHRS3 DICER1 DIPK1A DIS3L DIS3L2 DKK3 DMAC2 DNAAF2 DNAJB12 DNAJC11 DNAJC16 DNASE1L1 DNMT3A DNPH1 DNTTIP1 DOK1 DPAGT1 DPEP2 DPH2 DPH3 DPH5 DPM3 DPP3 DPP4 DPYSL2 DRC2 DSN1 DTHD1 DTNB DTNBP1 DTYMK DUS2 DUS3L DUSP10 DUSP16 DUSP18 DUSP2 DUSP22 DUSP4 DUSP6 DVL2 DYNC1I2 DYNC2I2 DYRK2 DZIP3 E2F4 E4F1 EAF1 EBAG9 EBI3 ECE1 EDC3 EDC4 EDEM3 EDRF1 EEF1AKMT2 EEF2KMT EFHD2 EGR2 EHD4 EIF1AD EIF2B2 EIF2B3 EIF2B5 EIF2D EIF3B EIF4E3 EIF4EBP1 EIF4G3 EIPR1 ELF2 ELF4 ELK3 ELL ELMOD2 ELMOD3 ELP4 ELP6 EMC8 EMC9 EML3 EMSY ENO2 ENOSF1 ENPP4 ENTPD1 ENTPD6 EOLA2 EOMES EPHX2 EPM2AIP1 EPS15L1 ERAL1 ERCC6L2 ERI1 ERI3 ERN1 ERP27 ESF1 ESYT2 ETFDH ETFRF1 ETV1 ETV6 ETV7 EXOC5 EXOG EXOSC4 EXOSC5 EXOSC7 EXT2 EYA3 EZH2 F11R F2R F5 FAAH2 FAAP20 FABP5 FAF1 FAF2 FAHD2A FAM110A FAM117A FAM117B FAM120A FAM120AOS FAM177A1 FAM217B FAM219B FAM222B FAM3A FAM3C FAM76A FAM78A FAM91A1 FANCD2 FANCF FANCG FANCI FANCL FANK1 FAR1 FARS2 FASLG FASTKD5 FBH1 FBLN5 FBLN7 FBRS FBXL12 FBXL3 FBXL6 FBXL8 FBXO11 FBXO28 FBXO3 FBXO32 FBXO34 FBXO4 FBXO42 FBXO44 FBXO6 FBXO8 FBXO9 FBXW11 FBXW4 FBXW7 FCGR3A FCGR3B FCGRT FCHO1 FCHSD2 FCRL3 FCRL6 FDXR FEN1 FEZ1 FGFBP2 FGL2 FGR FH FHIP2A FHIT FHL3 FIG4 FIRRM FKBP4 FLOT1 FLYWCH2 FMC1 FMNL3 FN3KRP FNDC3B FNIP1 FOS FOSB FOSL2 FOXN2 FOXO1 FOXP3 FRMD4B FTO FUCA2 FUOM FUT7 FUT8 FXR1 FYCO1 G6PD GAB3 GABARAPL1 GABPA GADD45A GADD45G GALC GALK1 GALK2 GALNT1 GALNT11 GALNT2 GANC GARRE1 GATAD2B GBA1 GBA2 GCDH GCH1 GCLM GCN1 GCNT1 GCOM1 GCSAM GDE1 GFI1 GFM2 GFOD1 GGA2 GGCT GGT1 GIMAP8 GINM1 GK GK5 GLA GLCCI1 GLDC GLMN GLMP GLRX5 GLUL GLYCTK GMDS GMEB1 GMFB GMNN GMPPA GMPPB GNA15 GNG4 GNGT2 GNL3L GNLY GNPDA1 GNPTAB GNS GOLGA3 GOLIM4 GOPC GOSR1 GOT1 GPA33 GPALPP1 GPAT4 GPATCH4 GPD1L GPD2 GPHN GPKOW GPN2 GPN3 GPR137B GPR155 GPR171 GPR183 GPR25 GPR68 GPX7 GRAMD2B GRAP GRINA GRN GRPEL2 GRWD1 GSAP GSKIP GSR GSTM2 GTF2E2 GTF3C1 GTF3C3 GTPBP8 GUCD1 GYS1 GZMA GZMB GZMH GZMK H2AC17 H2AC20 H2AC6 H2AJ H2AX H2BC12 HACD1 HACL2 HADH HAPLN3 HAUS4 HAUS5 HAVCR2 HBS1L HDAC7 HDDC3 HDGF HDHD3 HDHD5 HDIP1 HEBP2 HECTD3 HELQ HEMK1 HENMT1 HERC4 HERC5 HERC6 HIF1AN HIPK3 HIVEP2 HIVEP3 HLTF HMCES HMG20A HMGCL HMGXB3 HMOX1 HOPX HOXB2 HPGD HPSE HSD17B12 HSD17B4 HSD17B7 HSF2 HSPA14 HSPA1A HSPA1B HSPA1L HSPBP1 HUS1 HYCC2 HYOU1 HYPK ICA1 ICAM1 ICE2 ICMT ID3 IDE IDH3A IER5 IFI30 IFIH1 IFNG IFNGR1 IFNGR2 IFRD1 IFRD2 IFT38 IFT57 IGF2R IKBKG IKZF2 IKZF4 IL11RA IL12RB2 IL15RA IL17RA IL18R1 IL18RAP IL1R1 IL1R2 IL21 IL21R IL23A IL23R IL24 IL2RA IL4I1 IL4R IL6R IL6ST IL7 IL7R IMPDH1 ING3 INO80E INPP1 INPP5F INSIG1 INSIG2 INTS12 INTS13 INTS14 INTS4 INTS6L INTS7 INTS9 IP6K1 IPO5 IPO9 IQCB1 IRAK1 IRF4 IRF5 IRF8 ISG20L2 ISOC1 ISYNA1 ITGA1 ITGA5 ITGA6 ITGAE ITGAM ITGB3BP ITM2C ITPKB ITPR1 ITPRIP JADE1 JAK2 JAKMIP1 JAKMIP2 JAML JARID2 JAZF1 JMJD4 JMJD6 JOSD2 JUN JUND KANSL3 KAT14 KAT8 KATNA1 KATNB1 KBTBD2 KBTBD4 KCNK5 KCNN4 KCTD10 KCTD13 KCTD5 KCTD7 KDM2B KDM3A KDM5B KDM5C KDM6A KDSR KIAA0586 KIF11 KIF20B KIF21A KIF3A KIFAP3 KIN KIZ KLF10 KLF2 KLF3 KLHDC4 KLHL12 KLHL2 KLHL20 KLHL21 KLHL22 KLHL6 KLRB1 KLRC1 KLRC2 KLRC3 KLRC4 KLRD1 KLRF1 KLRG1 KLRK1 KMT5B KNTC1 KPNA2 KPNA5 KRABD4 KRT86 L3MBTL2 LAG3 LAGE3 LAIR1 LAIR2 LALBA LAPTM4B LARP1 LARP4 LAT2 LAYN LCLAT1 LDAH LDB1 LDLRAD4 LDLRAP1 LEF1 LENG9 LGALS3 LGALS3BP LGALS9 LGR6 LIG1 LILRB1 LIMA1 LIMK1 LIMK2 LIN37 LIN52 LIN7C LIX1L LLGL2 LMBR1 LMBR1L LMBRD2 LMCD1 LMNA LMNB1 LOC389831 LOC728743 LPAR2 LPAR5 LPAR6 LPCAT1 LPCAT4 LPP LRIF1 LRIG1 LRRC41 LRRC47 LRRC57 LRRC58 LRRC59 LRRC61 LRRC75A LRRC8D LRRFIP2 LRRN3 LRTOMT LSM2 LSM5 LSM8 LSMEM2 LSR LST1 LTA LTB4R LTB4R2 LTBP4 LTK LTV1 LUZP1 LXN LYPLAL1 LYRM1 LYRM4 LYRM7 LYST LZIC MAD2L1 MAD2L1BP MADD MAGED1 MAGEH1 MAGOHB MAK16 MAL MALT1 MAML2 MAN2A1 MAP1LC3A MAP1S MAP3K1 MAP3K14 MAP3K2 MAP3K3 MAP3K4 MAP3K5 MAP3K8 MAP4K2 MAP4K5 MAPK13 MAPK14 MAPK6 MAPKAPK5 MARCKSL1 MARF1 MAST4 MASTL MATK MAVS MBIP MBOAT1 MBOAT7 MCCC2 MCM2 MCM4 MCM5 MCM6 MCMBP MCMDC2 MCOLN2 MCPH1 MCTP2 ME1 ME2 MED1 MED13 MED21 MED24 MED7 MEF2A MEF2D METAP1 METTL18 METTL4 METTL8 MFN2 MFSD6 MGA MGAT4A MGME1 MGRN1 MICAL2 MICU1 MIEF1 MIGA1 MIGA2 MINDY2 MINDY3 MINK1 MIS12 MIX23 MKI67 MKKS MKNK1 MKNK2 MLEC MLH1 MLKL MLLT10 MLXIP MMD MMGT1 MMP25 MMUT MNAT1 MOB2 MOB3C MON1B MOSPD3 MPHOSPH9 MPI MPP7 MPRIP MPZL3 MRE11 MRM2 MRPL1 MRPL12 MRPL15 MRPL17 MRPL22 MRPL24 MRPL27 MRPL35 MRPL40 MRPL45 MRPL53 MRPS18A MRPS2 MRPS23 MRPS25 MRPS33 MRS2 MRTO4 MS4A1 MS4A6A MSC MSH2 MSH3 MSH6 MSRB1 MT1F MT1X MTA2 MTAP MTERF1 MTERF2 MTFP1 MTFR1L MTHFD2 MTIF2 MTLN MTM1 MTMR2 MTMR6 MTNAP1 MTPAP MTRF1 MTSS1 MTX2 MUL1 MUTYH MVB12A MVD MX2 MYADM MYBBP1A MYBL1 MYC MYCBP MYG1 MYL6B MYLIP MYNN MYO18A MYO1E MYO5A MYO5C MYO7A MYO9B MZB1 MZT1 N4BP1 N4BP2 NAA16 NAA25 NAA35 NAA40 NAB1 NAGA NAMPT NANS NAPB NAPG NAPRT NAT10 NAT9 NAXD NBAS NBL1 NBPF10 NCALD NCAPD2 NCBP3 NCDN NCF4 NCLN NCOA1 NCOA7 NCR1 NCR3 NDC80 NDFIP2 NDUFAF4 NDUFAF7 NEK1 NELFA NELL2 NF2 NFATC1 NFATC2IP NFKB1 NFKB2 NFKBIB NFKBID NFRKB NFS1 NFYB NHLRC2 NHLRC3 NICOL1 NINJ1 NINJ2 NIPSNAP3A NISCH NKAP NKG7 NKIRAS2 NMB NMD3 NME6 NME7 NMT1 NMUR1 NOA1 NOL10 NOL4L NOL9 NOP14 NOTCH1 NPDC1 NPTN NQO2 NR1D1 NR1D2 NR4A2 NRAS NRBF2 NRF1 NRIP1 NSF NSG1 NSL1 NSMCE3 NSRP1 NSUN3 NSUN6 NT5E NTAN1 NTPCR NUAK2 NUBP1 NUDT1 NUDT2 NUDT3 NUFIP2 NUP133 NUP188 NUP37 NUP42 NUP43 NUP58 NUSAP1 NVL NXT1 OAS1 OAS3 OASL ODF2 OGG1 OLFM2 OMA1 ORC3 ORC5 ORMDL3 OSBPL2 OSBPL5 OTUD5 OTULINL OXR1 P2RX5 P4HA1 PABPC3 PAFAH1B3 PAFAH2 PAICS PAIP1 PALM2AKAP2 PAM16 PANK2 PANK4 PAPOLG PAPSS1 PARP16 PARP3 PASK PATJ PATL2 PAXBP1 PBX4 PCBD1 PCED1A PCK2 PCLAF PCNT PCNX4 PCYOX1 PCYOX1L PDCD1 PDCL PDE12 PDE4A PDE4D PDGFD PDHX PDK1 PDK2 PDK3 PDLIM7 PDP1 PECAM1 PECR PEDS1 PELI1 PELO PERP PET117 PEX1 PFDN4 PFKFB3 PGAM1 PGD PGGHG PGGT1B PGM1 PGM2 PGRMC1 PHACTR2 PHACTR4 PHEX PHF1 PHF10 PHF12 PHF19 PHF21A PHLDA1 PHTF1 PI16 PI4KA PIAS3 PIAS4 PIGF PIGH PIGK PIGL PIGM PIGO PIGU PIK3AP1 PIK3C3 PIK3CG PIKFYVE PIM3 PIN4 PIP4P1 PIP4P2 PIP5K1A PISD PJA1 PKN2 PLA2G4B PLAA PLAAT3 PLAC8 PLCD1 PLEC PLEK PLEKHA1 PLEKHA2 PLEKHB1 PLEKHF2 PLEKHG2 PLEKHG3 PLEKHO1 PLIN3 PLK3 PLOD3 PLPP1 PLPP5 PLSCR1 PLXDC1 PMAIP1 PMM2 PMPCA PNMA1 PNO1 PNPLA3 PNPLA6 PNPT1 POC5 POFUT4 POGK POGZ POLB POLD2 POLG2 POLH POLK POLM POLR1C POLR2C POLR2D POLR2M POLR3K POM121 PON2 POP7 POR POU2F2 PPAN PPDPF PPIF PPIL1 PPME1 PPP1R15B PPP1R16B PPP1R18 PPP1R21 PPP1R35 PPP2R1B PPP2R2A PPP2R2B PPP2R5E PRAP1 PRCP PRDX4 PREPL PRG2 PRIM1 PRKAB1 PRKAR1B PRKAR2A PRKCA PRKRIP1 PRKX PRMT7 PROK2 PRPF40B PRPS2 PRR14 PRR5 PRR5L PRRC1 PRSS23 PRUNE1 PSEN1 PSMC1 PSME4 PSMG1 PSMG4 PTCH1 PTER PTGDR PTGDS PTMS PTP4A3 PTPN11 PTPRE PTRH1 PTTG1 PUS7L PUSL1 PWP2 PXK PYGB PZP QDPR QSOX1 QTGAL QTMAN QTRT1 R3HCC1L R3HDM1 RAB11FIP1 RAB11FIP4 RAB22A RAB24 RAB27A RAB2B RAB30 RAB33A RAB33B RAB35 RAB3GAP1 RAB4A RABEPK RABIF RABL3 RAD51C RAD52 RALB RALGAPB RANBP6 RANBP9 RANGAP1 RAP1GAP2 RAP2C RAPGEF1 RARG RASA3 RASGRF2 RASGRP2 RASSF2 RASSF3 RAVER1 RBBP6 RBL1 RBM18 RBM28 RBM33 RBM38 RBM45 RBM4B RBM7 RBMS1 RC3H2 RCBTB1 RCBTB2 RCE1 RCHY1 RCOR3 RDH14 RDX REC8 REEP3 REEP4 RELB RELL1 RELL2 REPS1 RERE RETREG1 REV3L RFC2 RFC4 RFC5 RFLNB RFWD3 RFX3 RFX7 RGS1 RGS2 RGS3 RHBDD1 RHBDF2 RHOC RIC3 RIN3 RIOK1 RIOK2 RIPK1 RLF RLIM RMDN3 RMND5A RNASEH2A RNF11 RNF111 RNF123 RNF139 RNF14 RNF141 RNF145 RNF214 RNF220 RNF26 RNF38 RNF40 RNF41 RNGTT RNMT RNPEP RNPEPL1 RORC RPAP1 RPAP3 RPE RPF2 RPIA RPL22L1 RPL7 RPP25L RPP38 RPS26 RPS6KA5 RPUSD1 RRAGC RRM2 RRP36 RRP8 RRS1 RSAD1 RSPRY1 RTKN2 RTL8A RUNX2 RUNX3 RUSF1 RUVBL2 RWDD2B RWDD3 S100PBP S1PR1 S1PR2 S1PR5 SAAL1 SAP130 SARDH SARM1 SART1 SART3 SAT2 SATB1 SBF1 SCAP SCAPER SCCPDH SCLT1 SCLY SCO1 SCOC SCPEP1 SCRN2 SDC4 SDCCAG8 SDHAF1 SEC14L1 SEC23IP SEC63 SEL1L3 SELENOM SELL SEMA4A SERGEF SERHL2 SERINC5 SERPINB6 SERPINE2 SERTAD1 SESN1 SESN3 SETD3 SETD5 SETDB1 SETDB2 SFMBT2 SFXN3 SFXN4 SGK3 SGMS1 SGPL1 SGPP1 SGTA SGTB SH2D3A SH3BP2 SH3BP5 SH3TC1 SH3YL1 SHLD1 SHMT2 SHPRH SIPA1 SIPA1L1 SIRAL1 SIRT3 SIRT6 SKAP2 SKIL SLAIN2 SLAMF7 SLC10A3 SLC12A6 SLC12A7 SLC12A8 SLC15A4 SLC16A1 SLC17A5 SLC1A5 SLC25A1 SLC25A10 SLC25A12 SLC25A20 SLC25A24 SLC25A37 SLC25A40 SLC25A44 SLC27A2 SLC27A3 SLC2A8 SLC30A5 SLC33A1 SLC35A1 SLC35B2 SLC35D1 SLC35E2B SLC35F2 SLC37A4 SLC38A5 SLC39A1 SLC39A10 SLC39A13 SLC39A3 SLC39A6 SLC39A8 SLC39A9 SLC40A1 SLC41A1 SLC41A3 SLC43A3 SLC46A3 SLC4A10 SLC50A1 SLC52A2 SLC5A2 SLC5A3 SLC61A1 SLC6A6 SLC71A2 SLC7A5 SLC8B1 SLC9A8 SLC9A9 SLC9B1 SLF1 SLFN11 SLFN13 SLK SLMAP SMAD3 SMARCA4 SMARCAL1 SMC2 SMC6 SMCO4 SMG5 SMG7 SMIM11 SMIM14 SMIM20 SMYD2 SMYD3 SNAI3 SNAP29 SNAP47 SNF8 SNRNP25 SNRNP35 SNUPN SNX10 SNX19 SNX27 SNX4 SNX9 SOCS1 SOCS3 SOD2 SORBS3 SOS1 SP2 SPART SPATA20 SPATS2L SPCS2 SPEN SPINT2 SPON2 SPRY1 SPSB2 SPTBN1 SPTLC1 SPTY2D1 SREBF2 SRFBP1 SRM SSBP2 SSBP4 SSH1 ST3GAL5 ST6GALNAC4 STAM STAMBP STAMBPL1 STARD3NL STARD4 STAU2 STIM2 STK24 STK25 STK39 STMN1 STMN3 STOM STRADA STRN3 STX11 STX17 STX18 STYXL1 SUCO SUDS3 SUGP1 SULT1B1 SUN1 SUOX SUPT3H SUPT6H SUPV3L1 SURF2 SVBP SVIP SYNJ1 SYNJ2BP SYPL1 SYS1 SYT11 SYTL2 TADA1 TAF1B TAF2 TAF9B TAMM41 TARP TARS2 TASP1 TATDN1 TAX1BP3 TBC1D19 TBC1D2B TBC1D31 TBC1D4 TBC1D5 TBC1D8 TBC1D9B TBCCD1 TBL3 TBP TBX21 TBXAS1 TCEA3 TCEAL4 TCF7 TCOF1 TDG TDP1 TDRD3 TECPR1 TEFM TELO2 TENT5C TESC TESPA1 TET2 TEX10 TEX30 TFB1M TFB2M TFDP1 TFE3 TFPT TFRC TGDS TGFBI TGFBR1 TGFBR3 TGIF1 TGIF2 THADA THAP12 THAP3 THAP4 THEM4 THEMIS2 THOC5 THRA THUMPD3 TIAM1 TIFA TIMM10 TIMM13 TIMM22 TIMM50 TIMM9 TIMP1 TK1 TLE1 TLE3 TLE4 TM2D2 TM4SF19 TMED1 TMED7 TMEM101 TMEM106B TMEM107 TMEM115 TMEM116 TMEM127 TMEM128 TMEM14A TMEM156 TMEM161A TMEM161B TMEM168 TMEM181 TMEM183A TMEM184C TMEM203 TMEM204 TMEM216 TMEM245 TMEM256 TMEM265 TMEM273 TMEM39A TMEM39B TMEM41B TMEM42 TMEM69 TMEM70 TMEM71 TMEM80 TMEM87B TMEM9 TMEM97 TMIGD2 TMT1A TMUB1 TNF TNFRSF10A TNFRSF13B TNFRSF18 TNFRSF4 TNFRSF9 TNFSF12 TNFSF14 TNFSF4 TNFSF8 TNIP2 TNIP3 TNKS TNRC6A TNRC6C TNS3 TOE1 TOGARAM2 TOLLIP TOMM34 TOP2A TOR1B TOR2A TOR3A TOX TOX2 TP53I11 TP53INP1 TP53RK TPCN1 TPMT TPRG1 TPX2 TRABD2A TRAF2 TRAF3 TRAF7 TRAK2 TRAPPC10 TRAPPC11 TRAPPC2B TRAPPC8 TRAPPC9 TRDMT1 TRIAP1 TRIM11 TRIM33 TRIM35 TRIM46 TRIM5 TRIM52 TRIM56 TRIM8 TRIOBP TRMO TRMT10B TRMT10C TRMT11 TRMT1L TRMT2B TRMT61B TRMU TRPS1 TRUB2 TSEN34 TSFM TSLIG3C TSPAN13 TSPAN15 TSPAN17 TSPAN2 TSPAN32 TSPAN5 TSPOAP1 TSR3 TTC16 TTC24 TTC32 TTC38 TTC39B TTC5 TTC7A TTC9C TTF2 TTI2 TTLL3 TTN TTPAL TTYH3 TUBD1 TUBE1 TUBG1 TUBGCP3 TUBGCP4 TUBGCP6 TUG1 TULP4 TXK TXNDC11 TXNDC15 TXNL4B TXNRD1 TYMP TYMS TYROBP TYW1 UAP1 UBA5 UBASH3B UBE2D1 UBE2E3 UBE2H UBE2Q2 UBE2T UBE3B UBIAD1 UBL3 UBL4A UBR5 UBXN2B UBXN7 UEVLD UGCG UGGT1 UHRF2 UIMC1 ULK4 UNC119 UNC45A UNC5CL UNG UPF2 UQCC1 URI1 URM1 USE1 USF1 USF2 USP12 USP18 USP24 USP25 USP28 USP38 USP9Y UTP11 UTP14C UTP23 UVRAG UXS1 VAV1 VAV3 VCAM1 VCL VCPKMT VDR VGLL4 VIPR1 VIRMA VMA21 VNN2 VPS11 VPS13A VPS26B VPS35L VPS37A VPS37B VPS52 VPS54 VPS8 WBP1 WBP4 WDFY2 WDR11 WDR26 WDR36 WDR37 WDR38 WDR44 WDR53 WDR55 WDR89 WHRN WIPI1 WIPI2 WRAP73 WSB2 XAB2 XCL1 XCL2 XIAP XPNPEP1 XRCC4 XRRA1 YEATS2 YEATS4 YIF1B YIPF1 YJU2 YLPM1 YPEL1 YPEL2 YTHDC1 YWHAH ZACN ZBED2 ZBED6 ZBTB11 ZBTB16 ZBTB17 ZBTB2 ZBTB32 ZBTB44 ZC2HC1A ZC2HC1B ZC3H12A ZC3H12D ZC3H14 ZC3H18 ZC3H3 ZC3H8 ZCCHC10 ZCCHC8 ZCCHC9 ZDHHC13 ZDHHC17 ZDHHC2 ZDHHC20 ZEB2 ZFAND1 ZFAND2A ZFP90 ZKSCAN8 ZMPSTE24 ZMYND11 ZNF107 ZNF14 ZNF141 ZNF143 ZNF160 ZNF195 ZNF224 ZNF226 ZNF227 ZNF267 ZNF274 ZNF277 ZNF280C ZNF281 ZNF3 ZNF302 ZNF32 ZNF326 ZNF331 ZNF33B ZNF407 ZNF426 ZNF428 ZNF44 ZNF460 ZNF511 ZNF524 ZNF544 ZNF559 ZNF564 ZNF573 ZNF586 ZNF600 ZNF672 ZNF683 ZNF687 ZNF692 ZNF708 ZNF718 ZNF75A ZNF766 ZNF770 ZNF79 ZNF821 ZNF83 ZNF875 ZNF91 ZNF92 ZNHIT6 ZRSR2 ZSWIM7 ZWINT ZZZ3
